Gene lists read by software from the paper's tables and supplementary files (Rummagene). Names were converted to human gene symbols, whatever the organism studied; row order is not kept.

Genes (2443): A1CF, AACS, AAGAB, AAMP, AAR2, AARSD1, AASDH, AASDHPPT, AASS, AATF, ABCA12, ABCB5, ABCC8, ABCD1, ABCF1, ABCG1, ABCG8, ABHD11, ABHD12, ABHD13, ABHD14A, ABHD3, ABHD4, ABI3BP, ABITRAM, ABRAXAS2, ABT1, ACAA2, ACACA, ACAD8, ACADL, ACADM, ACADSB, ACADVL, ACAT1, ACAT2, ACBD3, ACBD6, ACCS, ACD, ACE2, ACER1, ACKR5, ACO1, ACOX1, ACOXL, ACP1, ACSL6, ACSS1, ACSS2, ACTR10, ACTR3B, ACTR5, ACTR8, ACY1, ADAMTS10, ADAMTSL2, ADARB2, ADI1, ADPGK, ADPRH, ADPRM, ADRA2C, ADRM1, ADSL, ADSS1, ADSS2, AGBL4, AGPAT2, AGR2, AGT, AGTPBP1, AGTRAP, AGXT2, AHCTF1, AHDC1, AIFM1, AIMP1, AK2, AK3, AK4, AKAP10, AKAP7, AKIRIN1, AKR1B1, AKR7A3, ALAS1, ALDH1A3, ALDH4A1, ALDH5A1, ALDH7A1, ALG11, ALG12, ALG13, ALG3, ALG5, ALG6, ALK, ALLC, ALOX5AP, ALPK2, ALPL, ALX1, AMBP, AMFR, AMH, AMMECR1, AMN1, AMT, ANAPC1, ANGPTL4, ANKDD1B, ANKK1, ANKRD45, ANO3, ANP32A, ANXA6, AP2B1, AP3D1, AP3S2, APBB1IP, APEH, APIP, APPL1, APTX, AQP4, ARF1, ARF5, ARFGAP2, ARFGEF1, ARFGEF2, ARFRP1, ARG2, ARHGAP1, ARHGAP20, ARHGAP22, ARHGAP27, ARHGAP28, ARHGDIA, ARHGDIG, ARHGEF16, ARHGEF28, ARHGEF39, ARID1B, ARID4A, ARL1, ARL10, ARL11, ARL14, ARL14EP, ARL3, ARL4D, ARL6, ARL6IP6, ARL9, ARMC8, ARPC3, ARPC4, ARPP21, ARSK, ARV1, ASAH2, ASB1, ASB10, ASB4, ASB6, ASB8, ASCC1, ASNS, ASPSCR1, ASXL1, ATF1, ATF3, ATF6, ATG10, ATG4A, ATG5, ATIC, ATL1, ATP11C, ATP2C1, ATP5F1E, ATP5MC1, ATP5MG, ATP5PB, ATP5PF, ATP5PO, ATP6V0D1, ATP8A2, ATP8B1, ATRAID, AVEN, AVIL, AZI2, B2M, B3GALT2, B3GALT6, B3GNT9, B4GALT4, B4GALT5, BAG5, BANF1, BAP1, BARX1, BATF, BATF3, BAZ1A, BBC3, BBIP1, BBS12, BBS2, BBS5, BBS9, BCAP31, BCAS2, BCCIP, BCDIN3D, BCKDHA, BCKDHB, BCKDK, BCL2L1, BCL2L13, BDH1, BDH2, BDNF, BECN1, BET1L, BHLHA15, BIK, BIN3, BLCAP, BLMH, BLZF1, BMP2K, BNIP3, BOC, BOD1, BOLA1, BPNT1, BPNT2, BRAF, BRAT1, BRD4, BRDT, BSCL2, BSX, BTBD9, BTC, BTF3L4, BUB1, BUD23, C1QC, C1QTNF12, C5, C8A, C8G, C9, CA14, CA9, CAB39L, CABP4, CACNB1, CAMK2N2, CAMK4, CAMTA2, CAPN9, CARS1, CARS2, CASC3, CASP2, CBFA2T2, CBL, CBLL1, CBLN1, CBX4, CC2D2A, CCDC12, CCDC146, CCDC170, CCDC22, CCDC24, CCDC28A, CCDC28B, CCDC40, CCDC47, CCDC78, CCDC82, CCDC85A, CCM2, CCN1, CCN6, CCNH, CCNI, CCNQ, CCR10, CCR7, CD209, CD99, CDA, CDADC1, CDC14B, CDC16, CDC23, CDC26, CDC37L1, CDC40, CDC42, CDC7, CDH23, CDIPT, CDK12, CDK15, CDK20, CDK4, CDK7, CDK8, CDKAL1, CDKN3, CDR2L, CDT1, CDX4, CEBPB, CEBPZ, CENPK, CENPL, CENPO, CEP41, CEP43, CEP68, CEP70, CEP97, CERCAM, CERK, CERS1, CERS5, CFAP251, CFB, CFL1, CFP, CGRRF1, CH25H, CHAC1, CHAF1A, CHAF1B, CHD1L, CHD5, CHEK1, CHEK2, CHERP, CHKA, CHKB, CHMP2A, CHMP7, CHP2, CHPT1, CHRAC1, CHRNA6, CHRNA7, CHRND, CHRNG, CHST10, CHST14, CHSY3, CHUK, CIAO1, CIAO2B, CIAPIN1, CIB2, CISD2, CLASP2, CLCN6, CLCN7, CLDN12, CLDN2, CLEC16A, CLPTM1, CLXN, CMC2, CMKLR1, CMTM4, CNGA4, CNIH2, CNN2, CNOT10, CNOT12, CNOT6L, CNOT8, CNPPD1, CNPY4, COA5, COASY, COG3, COG6, COG7, COL19A1, COL4A3, COL4A4, COL4A5, COMMD3, COMMD5, COMMD8, COMMD9, COPA, COPB2, COPE, COPS3, COPS7A, COPZ1, COPZ2, COQ2, COQ3, COQ4, CORO6, CORO7, COTL1, COX16, COX4I2, COX6A2, COX6B2, COX6C, COXFA4, CPA2, CPA4, CPEB4, CPOX, CPS1, CPSF2, CRADD, CREBRF, CRELD2, CRHBP, CRIP1, CRK, CRKL, CRLS1, CRNKL1, CROT, CRTC1, CRYZL1, CSDE1, CSK, CSRP2, CSTF1, CSTF3, CTC1, CTDSP1, CTNNA1, CTNNAL1, CTNNBIP1, CTNND1, CTR9, CTRL, CTSH, CTSO, CTU1, CUL4B, CWF19L2, CYB561D1, CYB561D2, CYB5B, CYB5R4, CYBA, CYP11A1, CYP21A2, CYP51A1, CYP8B1, CYSLTR1, DAB2, DAND5, DAP3, DARS1, DAZAP1, DBH, DBN1, DBX2, DCAF12, DCAF5, DCBLD1, DCBLD2, DCK, DCT, DCTN4, DCTN5, DDA1, DDAH2, DDHD2, DDIT4, DDRGK1, DDX1, DDX18, DDX27, DDX39B, DDX41, DDX51, DDX55, DDX6, DECR2, DEF8, DEPDC7, DERL1, DERL2, DESI2, DGCR2, DHCR24, DHDDS, DHRS1, DHRS12, DHRS7, DHRSX, DHX15, DHX34, DHX38, DHX8, DICER1, DIO2, DIS3L, DIS3L2, DKC1, DKK2, DLAT, DLG2, DLK2, DLL4, DLST, DMAP1, DMD, DMTF1, DMTN, DNA2, DNAAF11, DNAH1, DNAH12, DNAH5, DNAJB11, DNAJB13, DNAJB5, DNAJC1, DNAJC19, DNAJC27, DNAJC9, DNASE1, DNM1L, DNPEP, DNTT, DOCK1, DOCK5, DOCK8, DOK6, DOLK, DPH1, DPH2, DPH5, DPM1, DPP9, DPT, DRC11, DRC12, DRC8, DRG1, DSCC1, DSTYK, DTD2, DTYMK, DUS1L, DUS3L, DUS4L, DUSP2, DUSP7, DUT, DYNC1LI1, DYNC1LI2, DYNLRB1, DYNLT5, DYRK1B, DYRK2, DYRK4, DYTN, DZIP1, E2F4, EAF1, EAF2, EBAG9, EBPL, ECI1, ECSIT, EDA, EDC3, EDEM1, EDEM2, EED, EEF1A2, EEF1B2, EEF2K, EFCAB11, EFHD2, EFR3A, EGFL6, EHD3, EHMT2, EIF1AD, EIF1B, EIF2B2, EIF2B4, EIF2B5, EIF2D, EIF3D, EIF3F, EIF3K, EIF3M, EIF4A2, EIF4E1B, EIF4E2, EIF4E3, EIF5, EIF5A, EIF5A2, EIF5B, EIF6, EIPR1, ELAC2, ELAVL2, ELK1, ELK4, ELOB, ELP6, EMC1, EMC2, EMC6, ENOPH1, ENPP2, ENPP4, ENTPD4, ENTPD6, ENTREP1, EPC2, EPHX1, EPHX2, EPHX4, EPOR, EPRS1, EPS8L1, ERAL1, ERBIN, ERCC3, ERFL, ERGIC3, ERH, ERI1, ERN1, ESD, ESPN, ESR1, ESRP1, ESRRA, ESRRB, ETFA, ETFB, ETFDH, ETNK1, EXD3, EXOC3, EXOC3L1, EXOC5, EXOSC10, EXOSC3, EXOSC5, EXOSC7, EXTL2, EXTL3, EYA3, EZH1, EZH2, F2, FA2H, FABP6, FADD, FADS2, FAM131A, FAM13A, FAM151B, FAM168A, FAM174B, FAM177A1, FAM193A, FAM199X, FAM20A, FAM20B, FAM221A, FAM3C, FAM43A, FAM50A, FAM53B, FAN1, FANCD2, FANCI, FAR1, FARP1, FARSA, FAS, FASTKD4, FBLN1, FBN1, FBXL22, FBXL4, FBXL8, FBXO3, FBXO32, FBXO43, FBXO45, FBXO7, FDX1, FECH, FEM1A, FGD1, FGD6, FGF19, FGF7, FGG, FH, FHDC1, FHIP2A, FHIP2B, FICD, FIGN, FITM2, FKBP14, FKBP3, FKRP, FLCN, FMN1, FMO5, FN3KRP, FNTB, FOXA1, FOXE1, FOXH1, FOXK2, FOXM1, FOXN1, FRA10AC1, FRMD3, FRMD6, FRMD7, FRZB, FSHB, FUBP3, FUNDC2, FXR1, FXR2, FYRD1, G3BP2, GABARAPL2, GABPA, GABRB3, GADD45GIP1, GALE, GALK2, GALM, GALNT1, GALNT14, GALNT6, GAPVD1, GAR1, GAREM1, GART, GATAD1, GBA1, GC, GCHFR, GCK, GCKR, GCLM, GCNA, GCNT3, GDI2, GDPD1, GET3, GFPT1, GGA3, GGH, GH1, GHDC, GHRL, GIPC1, GJA3, GK5, GKAP1, GLA, GLCCI1, GLI1, GLIPR2, GLIS3, GLOD4, GLRX, GLRX2, GLT8D2, GLYCTK, GMCL1, GMEB1, GMPS, GNAI1, GNAL, GNAS, GNAT1, GNE, GNG5, GNL1, GNL3, GNL3L, GNPDA1, GOLGA1, GOLGA2, GOLGA5, GOLGB1, GOLPH3, GOLPH3L, GON4L, GORAB, GOT1L1, GPATCH11, GPATCH4, GPBP1L1, GPC3, GPCPD1, GPD2, GPHA2, GPHB5, GPKOW, GPR143, GPR173, GPR176, GPR84, GPRC5C, GPS1, GPT2, GPX7, GPX8, GRHL1, GRIPAP1, GRK5, GRPR, GSC, GSKIP, GSTCD, GSTZ1, GTF2F1, GTF3C4, GTPBP1, GTPBP10, GTPBP2, GTPBP3, GUCA1A, GUCA1C, GUCD1, GUCY1A1, GUF1, GYG2, HACE1, HACL2, HAO1, HAPLN3, HAPLN4, HAS1, HAS3, HAUS5, HAUS6, HAX1, HBP1, HBS1L, HCFC2, HCN3, HDAC10, HDAC3, HDDC3, HDHD2, HDHD3, HEATR1, HEBP2, HECTD3, HEMK1, HENMT1, HERPUD2, HESX1, HEXA, HEXIM1, HEY1, HFM1, HHAT, HIBCH, HIGD2A, HINT1, HINT3, HIP1, HIPK2, HJV, HK1, HKDC1, HLTF, HMGCLL1, HNF1A, HNMT, HNRNPD, HNRNPK, HOGA1, HORMAD1, HP, HPCA, HPS1, HPSE2, HPX, HRH1, HRH3, HS3ST1, HSD17B10, HSD17B14, HSD17B3, HSDL2, HSF1, HSF4, HSP90AB1, HSP90B1, HSPA8, HSPBAP1, HTR6, HTT, HUWE1, HVCN1, HYCC1, IARS1, ICMT, ID1, IDH3A, IDI1, IDO1, IDUA, IER3IP1, IER5, IFRD1, IFRD2, IFT38, IFT46, IFT54, IFT56, IFT80, IGFBP3, IK, IKBKB, IKZF5, IL12A, IL17C, IL33R, ILDR2, ILF2, IMMP1L, IMMT, IMP4, ING1, ING3, INHA, INO80, INO80C, INO80E, INSIG1, INTS10, INTS11, INTS12, INTS13, INTS7, INTS9, IPO13, IPO4, IPO7, IRAK1BP1, IRF2BP1, IRF5, IRF7, IRF8, ISCA1, ISG20L2, ISOC1, IST1, ITFG2, ITLN1, ITPA, ITPR2, ITPR3, ITPRID1, ITPRIP, ITSN1, JMJD7, KANSL3, KARS1, KAT2A, KAT2B, KAT6B, KATNA1, KATNAL2, KBTBD12, KCNC4, KCNG1, KCNJ5, KCNK6, KCNMB2, KCNN3, KCNQ1, KCNQ4, KCTD10, KCTD2, KCTD3, KDELR3, KDM4B, KDM6A, KIF14, KIF1B, KIF20A, KIF23, KIF3A, KIF3B, KIF6, KIF7, KL, KLC3, KLC4, KLF9, KLHDC10, KLHL11, KLHL27, KMO, KMT2D, KMT2E, KMT5C, KNTC1, KRIT1, KXD1, L3MBTL2, L3MBTL3, LACTB, LAMP1, LAMTOR2, LANCL1, LAPTM4B, LARP4B, LARP6, LCK, LCN15, LCOR, LDHA, LDHD, LGSN, LHPP, LIG3, LIN37, LIN52, LIN7C, LIPT1, LIPT2, LLGL2, LMAN2, LMNB2, LMTK2, LMX1A, LNPEP, LONP2, LONRF1, LOXL4, LPCAT4, LPL, LRIG2, LRPAP1, LRRC20, LRRC42, LRRC59, LRRCC1, LRRFIP2, LSG1, LSM1, LSM14B, LSM6, LTA, LTC4S, LYN, LYPD6B, LYPLA1, LYPLA2, LYSMD1, LZIC, LZTR1, M6PR, MACC1, MACROD1, MACROH2A2, MAD1L1, MAD2L1, MAF1, MAFF, MAFK, MAGT1, MAK, MAK16, MAL, MANEA, MAP1LC3B, MAP2, MAP2K1, MAP3K20, MAP3K4, MAP3K7, MAP9, MAPDA, MAPK15, MAPK4, MAPK7, MAPKAP1, MAPKAPK5, MARVELD3, MASTL, MATK, MAVS, MBD2, MBNL2, MBNL3, MBOAT1, MBOAT4, MBOAT7, MBTPS1, MC1R, MCAT, MCHR2, MCM3, MCM5, MCRS1, MCU, MDH2, MDM2, ME1, MEA1, MEAF6, MEAK7, MED1, MED11, MED15, MED21, MED23, MED29, MED4, MEF2D, MEGF8, MEIS3, MEN1, METAP1, METAP1D, METTL14, METTL16, METTL21A, METTL22, METTL25B, METTL27, MFSD8, MGAT4A, MGME1, MGMT, MGP, MGST2, MIA2, MICOS10, MICU1, MICU2, MIOS, MKKS, MKRN2, MLH1, MLLT10, MLST8, MLXIP, MLYCD, MMD, MMP2, MMP9, MMS22L, MMUT, MOCS1, MOCS3, MOGAT2, MORN4, MORN5, MPC2, MPG, MPHOSPH10, MPHOSPH8, MPPE1, MPV17, MPV17L2, MRPL11, MRPL17, MRPL27, MRPL28, MRPL3, MRPL30, MRPL34, MRPL38, MRPL39, MRPL40, MRPL43, MRPL45, MRPL46, MRPS11, MRPS15, MRPS16, MRPS2, MRPS22, MRPS30, MRPS5, MRPS7, MRPS9, MRRF, MRTO4, MSGN1, MSH6, MSRB2, MST1, MTCL2, MTF1, MTF2, MTFR1, MTFR1L, MTHFR, MTIF3, MTMR10, MTMR12, MTMR14, MTMR3, MTMR8, MTRF1L, MUS81, MUTYH, MVK, MVP, MYCN, MYL1, MYL10, MYLK2, MYO1F, MYOD1, MYOF, MYOG, MYRIP, MYSM1, NAA10, NAA30, NAA35, NAA40, NAA50, NAA60, NACA, NADK2, NAE1, NAGA, NAIF1, NANOG, NANP, NAP1L1, NAPEPLD, NARF, NASP, NAT10, NBN, NCCRP1, NCOA1, NCOA4, NCOA6, NCSTN, NDOR1, NDRG2, NDUFA1, NDUFA11, NDUFA12, NDUFAF3, NDUFAF6, NDUFAF7, NDUFB11, NDUFB4, NDUFB6, NDUFB8, NDUFS4, NDUFS6, NDUFS7, NDUFV2, NDUFV3, NECAB1, NEIL1, NEIL3, NEK2, NEK4, NELFA, NELFCD, NEU1, NEU4, NFE2, NFXL1, NFYC, NICN1, NIF3L1, NIN, NKTR, NKX3-1, NLRX1, NMD3, NME3, NME6, NMNAT1, NMRK2, NMU, NOAZFP, NOL10, NOL11, NOL12, NOL7, NOLC1, NOP10, NOP56, NOX1, NPAS2, NPC1, NPC2, NPEPL1, NPEPPS, NPHS2, NPLOC4, NPM3, NPNT, NPRL2, NPRL3, NPY, NPY4R, NQO1, NR1D1, NR1H4, NR2C1, NR3C1, NRAS, NRBP1, NRG1, NRIP2, NRROS, NSUN4, NSUN5, NT5DC2, NT5DC3, NTAQ1, NTN4, NTRK1, NUCLEOLIN, NUDCD1, NUDCD2, NUDT13, NUDT15, NUDT18, NUDT19, NUDT2, NUMB, NUMBL, NUP210, NUP37, NUP98, NXNL2, OC90, OCIAD1, OFD1, OGFOD1, OGG1, OPA3, OPRK1, OPRM1, OPTN, ORC3, ORMDL1, ORMDL2, ORMDL3, OSBP, OSTC, OTUD6B, OTUD7B, OVOL1, P2RX1, P4HA3, PACRG, PACSIN3, PAGR1, PAICS, PAIP2B, PAK1IP1, PALM3, PAM16, PAN3, PANK2, PANX2, PAPOLG, PAQR6, PAQR8, PARD6B, PARP3, PARVB, PAX4, PAX9, PAXIP1, PBDC1, PCBD1, PCF11, PCGF1, PCGF6, PCK1, PCK2, PCMTD1, PCNP, PCNX2, PCSK9, PCTP, PDCD11, PDCD2, PDCD5, PDE12, PDE6A, PDE6B, PDE6C, PDE6D, PDE7A, PDF, PDHB, PDHX, PDIA2, PDIA3, PDIA4, PDIA5, PDK1, PDK4, PDLIM7, PDP1, PDRG1, PDYN, PEBP1, PELO, PEPD, PER2, PEX1, PEX10, PEX11G, PEX12, PEX14, PEX2, PEX26, PEX3, PFAS, PFDN2, PGAP2, PGD, PGM2, PGM2L1, PGM3, PGM5, PGRMC1, PGRMC2, PHB1, PHC3, PHEX, PHF10, PHF19, PHF2, PHOX2A, PHPT1, PHYHD1, PI4KB, PIAS2, PIBF1, PIGF, PIGQ, PIGT, PIGU, PIGV, PIH1D2, PIK3C3, PIK3R1, PIM2, PIN4, PINX1, PIWIL1, PKN3, PKP2, PLA2G12B, PLA2G15, PLA2G1B, PLAGL2, PLCG1, PLCG2, PLD2, PLD3, PLEKHA3, PLEKHF2, PLEKHG6, PLEKHM1, PLEKHS1, PLG, PLIN2, PLK3, PLOD3, PLS1, PLTP, PLXNB3, PMAIP1, PMEPA1, PNPLA4, PNPLA6, PNPLA8, PNRC2, POC1B, POFUT1, POFUT2, POFUT4, POLD2, POLE, POLE3, POLG, POLH, POLR1A, POLR1C, POLR1E, POLR2A, POLR2C, POLR2D, POLR2L, POLR3A, POLR3B, POLR3C, POLR3E, POMP, POMT1, PON2, POU1F1, POU2F3, PPARGC1B, PPHLN1, PPID, PPIE, PPIH, PPIL2, PPL, PPM1E, PPM1G, PPM1H, PPP1R10, PPP1R2, PPP1R26, PPP1R37, PPP1R3B, PPP1R42, PPP1R7, PPP2CB, PPP2R1A, PPP2R2D, PPP2R3C, PPP2R5D, PPP5C, PPT2, PRAF2, PRDM5, PRDX1, PRICKLE3, PRIM1, PRKAG1, PRKCA, PRKCQ, PRKG2, PRKN, PRKRIP1, PRMT3, PRMT7, PROK1, PROM2, PROS1, PRPF8, PRSS12, PRXL2B, PSAP, PSEN1, PSKH1, PSMA4, PSMA8, PSMB6, PSMC3, PSMD1, PSMD2, PSMD5, PSMD8, PSME3, PSME3IP1, PSMF1, PSPC1, PTAR1, PTCD3, PTCH1, PTN, PTP4A3, PTPN1, PTPN13, PTPN18, PTPN6, PTPRA, PTPRC, PTRH1, PTRHD1, PUM1, PUS10, PUS7, PWP1, PXK, PXMP2, PYCR1, PYCR3, PYGB, QRSL1, QTGAL, QTRT2, R3HCC1, RAB10, RAB12, RAB2A, RAB3GAP2, RAB40B, RAB44, RAB4A, RAB5B, RAB5C, RAB8A, RABGGTA, RAC2, RAD18, RAD23B, RAD50, RAD51, RAD51D, RAD52, RAG1, RAG2, RALGAPA1, RANBP10, RANBP9, RAP2C, RAPGEF6, RARS1, RARS2, RASA3, RASL11B, RASL12, RASSF1, RASSF6, RASSF9, RB1, RBBP6, RBBP8, RBBP9, RBFOX2, RBKS, RBM18, RBM19, RBM22, RBM27, RBM38, RBM41, RBM42, RBM46, RBM48, RBM8A, RBMX, RBP4, RCBTB1, RCC2, RCHY1, RCL1, RCN1, RCN2, RD3, RDH12, RECQL, REEP6, REL, RELB, RELT, RETSAT, REXO1, RFC4, RFESD, RFX2, RFX5, RFX6, RGL2, RGS11, RGS13, RGS17, RGS18, RGS20, RHBDL2, RHEB, RIC8A, RIC8B, RIF1, RILPL1, RIOK2, RIOK3, RIPK4, RIPPLY2, RLF, RLN1, RMI1, RMND5B, RND2, RNF10, RNF115, RNF123, RNF14, RNF152, RNF168, RNF17, RNF170, RNF32, RNF40, RNF44, RNF6, RNF8, RNFT1, RNH1, RNMT, RO60, ROBO4, ROCK1, RP1, RP9, RPA1, RPA2, RPE, RPF1, RPGRIP1L, RPIA, RPL10A, RPL11, RPL12, RPL13, RPL15, RPL18, RPL18A, RPL22, RPL24, RPL3, RPL30, RPL31, RPL32, RPL34, RPL35A, RPL38, RPL7, RPL7L1, RPLP1, RPN1, RPP21, RPP25L, RPS10, RPS11, RPS15, RPS18, RPS21, RPS24, RPS25, RPS26, RPS27A, RPS28, RPS29, RPS3, RPS6KA4, RPSA, RRAD, RRAGA, RRAGD, RRM2B, RRN3, RRP15, RRP36, RRP7A, RRS1, RSAD1, RSL24D1, RSPRY1, RSRC1, RTEL1, RTF2, RTN3, RUNX1T1, RUNX3, RYR3, S100B, S100Z, SAAL1, SACK1D, SAE1, SALL4, SAMD13, SC5D, SCAF11, SCAMP2, SCARB2, SCG5, SCHIP1, SCMH1, SCN1A, SCNM1, SCRN2, SCRN3, SCYL3, SDAD1, SDF2, SDF2L1, SDHC, SDR42E1, SEC23A, SEC23B, SEC24C, SEC31A, SEC61G, SECISBP2, SELENBP1, SELENOS, SEMA3C, SEMA5A, SEMA7A, SENP5, SEPSECS, SERGEF, SERPINB1, SERPINC1, SERPIND1, SERPINF1, SERPING1, SESN2, SETBP1, SETD1A, SETD7, SF3A2, SF3B2, SF3B4, SFPQ, SFR1, SFXN4, SGCE, SGK3, SGSH, SGTA, SH3BGRL3, SH3D19, SHBG, SHISA4, SHQ1, SIAH1, SIDT2, SIGIRR, SIRAL1, SIRT1, SIRT3, SIRT5, SIRT6, SKAP2, SLA, SLC12A2, SLC12A3, SLC13A1, SLC13A2, SLC13A3, SLC16A3, SLC16A4, SLC16A7, SLC18B1, SLC19A2, SLC20A2, SLC23A1, SLC23A3, SLC24A5, SLC25A11, SLC25A13, SLC25A14, SLC25A16, SLC25A18, SLC25A27, SLC25A28, SLC25A29, SLC25A33, SLC25A37, SLC25A39, SLC25A4, SLC25A42, SLC25A5, SLC26A1, SLC26A11, SLC27A6, SLC2A10, SLC2A2, SLC30A4, SLC30A5, SLC30A7, SLC31A1, SLC33A1, SLC35A4, SLC35B1, SLC35B2, SLC35B4, SLC35C1, SLC35D2, SLC35E1, SLC35F1, SLC35F2, SLC35H1, SLC36A1, SLC37A2, SLC38A12, SLC38A2, SLC38A4, SLC38A6, SLC38A7, SLC39A1, SLC39A13, SLC39A4, SLC39A6, SLC40A1, SLC45A1, SLC45A3, SLC47A1, SLC47A2, SLC49A4, SLC52A3, SLC5A11, SLC5A12, SLC60A1, SLC60A2, SLC61A1, SLC66A1, SLC67A1, SLC7A2, SLC7A7, SLC9A7, SLCO5A1, SMAD2, SMAD7, SMAP1, SMARCAL1, SMC2, SMC5, SMCHD1, SMG6, SMIM7, SMNDC1, SMOX, SMPD4, SMURF1, SMYD4, SNAI3, SNAP29, SNAP47, SNAPIN, SNF8, SNN, SNRNP27, SNRPA1, SNRPB2, SNRPD2, SNUPN, SNW1, SNX17, SNX21, SNX25, SNX5, SNX6, SOAT1, SOD1, SORL1, SP7, SPAM1, SPARC, SPAST, SPATA18, SPATA20, SPATA4, SPC25, SPCS1, SPCS2, SPECC1, SPEF2, SPG11, SPHK2, SPIC, SPNS1, SPO11, SPRED1, SPRY4, SPTSSA, SPTSSB, SPTY2D1, SRBD1, SREBF2, SRI, SRL, SRM, SRP19, SRP72, SRPK3, SRPRA, SRRD, SRRM1, SRRM2, SRXN1, SS18, SS18L2, SSB, SSPN, SSR3, SSTR3, ST18, ST3GAL5, ST6GALNAC3, ST7L, ST8SIA4, STAM2, STARD10, STARD3, STAT2, STC1, STIP1, STK11IP, STK17A, STK17B, STK32A, STK33, STK36, STN1, STX16, STX17, STX4, STX6, STYXL1, SUCLA2, SULT6B1, SUN1, SUPT16H, SUPT5H, SV2C, SYCE2, SYCP1, SYF2, SYNC, SYNPR, SYT12, SYTL5, TAB3, TAC1, TADA2B, TAF10, TAF11, TAF1A, TAF4B, TAF5, TAF8, TALDO1, TANGO2, TASP1, TBC1D17, TBC1D23, TBC1D25, TBC1D31, TBC1D7, TBC1D9, TBCA, TBCCD1, TBCK, TBL3, TBP, TBX22, TBX4, TBX6, TBXAS1, TCAP, TCEA1, TCEA3, TCP11L1, TDP1, TDRD3, TDRD5, TDRD9, TECTB, TENT2, TESK2, TEX10, TFAP2E, TFAP4, TFCP2L1, TFDP2, TFPI2, TG, TGFBRAP1, TGM1, TH, THADA, THAP1, THAP3, THPO, THSD7A, THTPA, THUMPD2, THYN1, TIAL1, TIMM10B, TIMM17A, TIMM9, TIMMDC1, TIPARP, TIPE3, TIRAP, TJAP1, TJP3, TK2, TLE2, TLE5, TLK2, TLR9, TLX2, TM4SF4, TM4SF5, TM9SF2, TM9SF4, TMA16, TMCC2, TMCO1, TMED10, TMED2, TMED3, TMED5, TMED9, TMEM11, TMEM117, TMEM126A, TMEM127, TMEM129, TMEM161A, TMEM167A, TMEM177, TMEM184A, TMEM192, TMEM200A, TMEM231, TMEM242, TMEM248, TMEM259, TMEM37, TMEM38A, TMEM39B, TMEM47, TMEM63A, TMF1, TMIE, TMLHE, TMOD4, TMPRSS2, TMX1, TNFSF10, TNFSF13, TNFSF13B, TNIP1, TOE1, TOLLIP, TOMM22, TOMM40, TOMM40L, TOP1, TOP1MT, TOR2A, TP53INP1, TP53RK, TPPP3, TPRA1, TPRKB, TPT1, TRA2A, TRAF1, TRAF3, TRAF5, TRAM2, TRAPPC1, TRAPPC12, TRAPPC13, TRDMT1, TREH, TRIAP1, TRIB3, TRIM13, TRIM23, TRIM33, TRIM37, TRIM47, TRIM62, TRIM71, TRIT1, TRMT1, TRMT11, TRMT2B, TRMT44, TRMT61A, TRNT1, TRPM2, TRPS1, TRPV1, TSC22D1, TSC22D2, TSC22D3, TSEN54, TSGA10, TSLIG3B, TSNAX, TSNAXIP1, TSPAN11, TSR2, TSSK6, TTC1, TTC14, TTC38, TTC7B, TTC9B, TTC9C, TTLL1, TTLL9, TTR, TUBA1B, TUBB1, TUBE1, TUBGCP2, TUBGCP3, TUBGCP5, TUT1, TVP23B, TXNDC12, TXNDC5, TXNL1, TXNL4A, TXNRD1, TYK2, TYMS, TYR, TYRO3, TYROBP, TYSND1, TYW3, U2SURP, UBA1, UBA3, UBA52, UBALD2, UBAP1, UBE2A, UBE2C, UBE2D3, UBE2E1, UBE2E2, UBE2F, UBE2G2, UBE2H, UBE2J2, UBE2R2, UBE2T, UBE2V1, UBE2V2, UBE2W, UBE3A, UBE3C, UBE4B, UBIAD1, UBLCP1, UBOX5, UBR1, UBR3, UBR4, UBR7, UBXN1, UBXN10, UBXN7, UBXN8, UCHL3, UCK1, UCP3, UFC1, UFD1, UFM1, ULK3, UNC45A, UNC50, UNC93A, UPB1, UPF1, UPF2, URI1, UROS, USH2A, USP16, USP20, USP33, USP4, USP40, USP45, USP48, USPL1, UTP15, UTP18, UTP23, UTP3, UTP4, UTP6, UVSSA, UXS1, VAC14, VAMP5, VAMP8, VANGL1, VAPA, VAPB, VBP1, VDAC3, VHLL, VIP, VIPR2, VKORC1L1, VPS26A, VPS26B, VPS29, VPS35, VPS37A, VPS41, VPS51, VPS8, VPS9D1, VRK1, VRK3, VSTM2L, VTI1A, VTI1B, VWC2, WARS2, WASHC5, WBP2, WDR18, WDR37, WDR38, WDR43, WDR45, WDR54, WDR55, WDR73, WDR75, WDR76, WDR83, WEE1, WFDC2, WIF1, WNT1, WNT10A, WNT10B, WNT2, WNT3, WNT8A, WNT9A, WNT9B, WRAP73, WRNIP1, WTIP, WWOX, XIAP, XKR7, XPNPEP3, XPO6, XRCC1, XRCC3, XRCC4, XRCC5, YARS1, YARS2, YBX1, YEATS4, YIPF2, YIPF3, YIPF6, YKT6, YLPM1, YOD1, YTHDC1, YTHDF1, YWHAZ, ZAR1, ZBTB24, ZBTB43, ZC3H13, ZC3H14, ZC3H15, ZC3H3, ZCCHC10, ZCCHC9, ZDHHC14, ZDHHC17, ZDHHC6, ZDHHC7, ZDHHC9, ZFAND4, ZFAND6, ZFHX4, ZFPL1, ZFR2, ZFX, ZFYVE26, ZFYVE27, ZFYVE28, ZGPAT, ZMAT5, ZMIZ2, ZMYM4, ZMYND19, ZNF236, ZNF277, ZNF326, ZNF367, ZNF451, ZNF511, ZNF513, ZNF574, ZNF648, ZNF652, ZNF654, ZNF692, ZNF770, ZNF827, ZNF831, ZNF839, ZNHIT1, ZWILCH, ZZZ3
Column: 41597_2025_5895_MOESM3_ESM.xlsx-K-ID

Paper: PMC12504427 (part 2 of 2)
